Paper: PMC13799966
Gene lists read by software from the paper's tables and supplementary files (Rummagene). Names were converted to human gene symbols, whatever the organism studied; row order is not kept.

Column: v1.xml-Table_1-Unnamed_0
Genes (10): BTG2, CDKN1A, FAS, JUN, PMAIP1, RRM2B, SFN, TIGAR, TP53I3, ZMAT3
